Paper: PMC11852471
Source: Rummagene, which extracts columns of genes from supplementary tables. Genes are given as human symbols even where the study used another organism, and not in the table's order.

Column: biomedicines-13-00527.nxml-Table_1-Gene
Genes (5): COL1A1, GAPDH, RUNX2, SPARC, TNFRSF11B
